Gene lists read by software from the paper's tables and supplementary files (Rummagene). Names were converted to human gene symbols, whatever the organism studied; row order is not kept.

Genes (6): IL10, IL2, IL4, IL6, MMP2, MMP9
Column: 5_2013_Article_249.nxml--Antigen
Caption: Immunohistochemical analysis of IL-2, IL-4, IL-6, IL-**1**  Antibodies used for immunohistochemical stainingIL-2IL-4IL-6IL-10IFN-γTNF-αTGF-β1MMP-2MMP-9

Paper: PMC3898129
